Paper: PMC2811225
Gene lists read by software from the paper's tables and supplementary files (Rummagene). Names were converted to human gene symbols, whatever the organism studied; row order is not kept.

Column: v1.xml-Table_2-Unnamed_0
Genes (7): APEX1 BRCA2 MGMT MUTYH OGG1 XPC XRCC1
